Paper: PMC5635264
Source: Rummagene, which extracts columns of genes from supplementary tables. Genes are given as human symbols even where the study used another organism, and not in the table's order.

Column: fmed-04-00165.nxml--Molecule
Caption: remain, the overwhelming evidence demonstrates two subpopulations of Th2 cells with distinct features (Table **1**)  Molecular features of pathogenic effector Th2 (peTh2) vs. conventional Th2 (cTh2)CytokinesIL-4IL-5IL-9IL-13IL-17IFN-γCytokine receptorsIL-17RB (IL-25R)IL-1RL1 (IL-33R, ST2)CRLF2 (TSLP-R)Chemoattractant/homing receptorsCCR3CCR4CCR8CXCR3CRTH2Transcription factorsGATA3T-betEomesoderminOtherHematopoietic prostaglandin D synthaseCD27CD161
Genes (14): CCR4 IL9 KLRB1 CCR3 IL5 IL4 PTGDR2 IL17A CXCR3 CD27 IL13 CCR8 TBX21 GATA3
